Source: Rummagene, which extracts columns of genes from supplementary tables. Genes are given as human symbols even where the study used another organism, and not in the table's order.

Genes (17): PDK4, IL10, SLC2A1, UCP2, SLC2A4, CPT2, ACADS, CD36, IL18, FABP5, GAPDH, SLC27A1, NPPB, NPPA, MMP9, MMP2, FABP4
Column: Data_Sheet_1.DOCX-1-GENES
Caption: States. All other chemicals were of analytical grade. The catalog numbers are provided in **Supplementary Table 1**  Click here for additional data file

Paper: PMC9133382
